Paper: PMC10785552 (part 2 of 2)
Source: Rummagene, which extracts columns of genes from supplementary tables. Genes are given as human symbols even where the study used another organism, and not in the table's order.

Column: 13059_2023_3149_MOESM6_ESM.xlsx-RI-Unnamed_1
Genes (604): A1BG ABCA7 ABCC10 ABCD4 ABHD11 ABHD16A ABL2 ACAA1 ACAD11 ACADVL ACTB ACTG1 ADAM8 ADAMTS1 ADARB1 ADD1 ADGRE2 AFTPH AKAP8L AKR1B1 ALAD ALDOA ALS2CL AMBRA1 AMT ANAPC5 ANKHD1-EIF4EBP3 ANKRD13B ANKRD28 ANKZF1 AP1G1 AP1G2 ARGLU1 ARHGAP45 ARHGAP9 ARHGDIA ARHGEF1 ARHGEF40 ARL16 ARL6IP4 ASCC2 ATG16L2 ATG4D ATOSB ATP5F1D ATP6V0B ATXN2L AUP1 B9D1 BAP1 BAZ2A BBS1 BCKDHA BCKDK BCL2L11 BDH2 BHLHE40 BIN2 BMI1 BRAT1 BRF1 BSDC1 BTBD3 BTN3A3 BUD23 C14orf93 C1orf159 C1orf35 C21orf58 C8orf33 CAPN10 CAPN2 CARS2 CASP1 CASP2 CC2D1A CC2D1B CCAR2 CCDC136 CCDC14 CCDC17 CCDC28B CCDC78 CCDC88B CCER2 CCHCR1 CCL4L2 CCNDBP1 CD37 CD46 CDCA7 CDK10 CDK11A CDK18 CDK5RAP3 CENPT CEP164 CEP95 CFAP410 CHCHD7 CHTF18 CHTOP CIAO3 CIRBP CLCN7 CLEC12A CLEC7A CLIC3 CLN3 CLPTM1L CNNM3 CNOT3 CNPPD1 COMMD4 COQ6 COQ8A CORO1A CPNE1 CPSF1 CPSF7 CRACR2B CREBZF CRELD1 CTC1 CTDNEP1 CTNNB1 CTPS1 CWC25 CYTH2 DCAF13 DCAF7 DCTN1 DCTN2 DCXR DDIT3 DDX17 DDX23 DDX24 DDX39A DDX3X DDX41 DDX47 DDX5 DDX55 DECR2 DENND1C DENND4C DGAT1 DGCR2 DGKA DGKZ DHX57 DMAC2 DNAJA3 DNAJB12 DNASE1 DNMT1 DPAGT1 DPH1 DPP7 DRG2 DUS1L DXO EDC4 EEF1D EFCAB7 EFTUD2 EHMT2 EIF2B4 EIF2B5 EIF3B EIF3M EIF4A1 EIF4A2 EIF4G1 ENDOV EPS8L1 ERCC2 ERICH1 ESPL1 F12 FADS3 FAM219B FANCI FASTK FBXL6 FBXO9 FBXW5 FCGR2B FCGRT FCHSD1 FES FLOT1 FSTL3 FTSJ1 FUS FXYD1 FZR1 GADD45B GALE GALT GAPDH GET4 GLYCTK GLYR1 GON4L GPAA1 GPATCH2L GRK2 GSAP GTF2F1 HACL2 HADH HAGHL HAUS5 HAUS7 HAX1 HDAC10 HDAC7 HDGF HEMK1 HEXD HMBS HMG20B HMGN1 HNRNPH1 HNRNPU HPS4 HSH2D HSPA9 HTRA2 HYOU1 IBTK ICAM3 ICOSLG ID1 IDH3B IFT80 IFT88 IL32 ILF2 ILK ILKAP IMP4 IMPDH2 INTS11 INTS3 INTS6L IQGAP3 IRAG2 IRF3 IRF5 IRF7 ISCU ISYNA1 ITGA7 ITGAL JMJD8 JTB KAT6B KCNN4 KCNQ3 KDM3A KLF4 KLF6 KLHDC4 KRIT1 KRTCAP2 L3MBTL1 L3MBTL2 LARP1B LARP4B LDHD LGALS9 LILRB2 LIN37 LLGL1 LMF2 LMNA LONP1 LRRC57 LRTOMT LTBR LUC7L MAEA MAF1 MAGIX MAP3K6 MAP4K2 MAPK12 MAU2 MCM7 MCRS1 MED15 MED17 MED25 MEN1 METTL17 METTL23 MGAT4B MIB2 MICAL1 MICU2 MIF4GD MINK1 MKNK2 MKRN1 MOGS MPDU1 MPPE1 MROH1 MRPL2 MRPL20 MRPL23 MRPS22 MRRF MSL3 MST1 MTA1 MTMR11 MTO1 MUTYH MYD88 MYO15B MYO1F NAPEPLD NAPRT NARF NARS1 NCAPH2 NCF1 NCK1 NDUFS3 NDUFS7 NDUFV1 NECAB3 NELFE NEURL4 NFKBIA NIT1 NKTR NME4 NOP16 NPEPL1 NPRL2 NR1H2 NSD1 NSUN5 NUBP2 NUDT5 NUDT8 NUP54 NUP62 NUP88 OCEL1 OGT OXSM P2RX4 P2RX7 P3H1 PABPC1 PAXX PCK2 PDCD2L PDE4A PDXDC1 PDZD11 PDZD7 PER1 PEX1 PFKL PGAP1 PGAP2 PIAS3 PIDD1 PIGO PIH1D1 PILRB PIN1 PINK1 PIP4P1 PITPNM1 PKD1 PLCB2 PLSCR1 PMPCA PNISR PNKP PODXL POLD1 POLR1C POLR2G POMT2 POMZP3 POP5 PPFIA4 PPIE PPM1M PPOX PPP1R16A PPP1R7 PPP4C PREX1 PRIM1 PRP4K PRPF31 PRR14 PRRC2A PRX PSD4 PSMB10 PTBP1 PTCD3 PTGES2 PTMA PTPN6 QKI QTRT1 RAB11FIP1 RAB24 RAB26 RAB4B RABGGTB RACK1 RAD9A RBCK1 RBM25 RBM39 RBM5 RBM6 RBM8A RBMX REC8 RELT REPS1 REX1BD RFNG RGS1 RHBDF2 RHOT2 RMP64 RNASEH2B RNF123 RNF44 RNH1 RPAIN RPAP1 RPL13A RPL17 RPL27 RPL3 RPP21 RPS15 RPS2 RPS6KB2 RPS6KL1 RPS9 RRM2 RSRC2 RSRP1 RTF2 RUSC1 SAP30BP SBF1 SBNO2 SCARB1 SEC24C SEC31B SETD4 SF3B1 SGK1 SHMT2 SHPRH SIDT2 SIRT6 SKIC2 SLC12A4 SLC17A9 SLC25A1 SLC25A3 SLC25A39 SLC26A6 SLC29A1 SLC2A3 SLC35A5 SLC37A4 SLFN13 SMC4 SMOX SMPD4 SMYD2 SOCS2 SORBS3 SPAG5 SPG7 SPIN3 SPSB3 SREBF1 SREK1 SRRM1 SRSF1 STARD3 STAT6 STING1 STMN1 SUGP2 SUN1 SUN2 SUPT7L SYNE4 SYTL1 SYVN1 SZT2 TAF1D TARDBP TBCE TCF3 TCIRG1 TCOF1 TECR TFAP4 THOC6 THOP1 TJAP1 TKFC TMEM116 TMEM208 TMEM259 TMEM41B TMEM94 TMUB2 TNS3 TOPBP1 TOX4 TPCN1 TPM3 TPP1 TRA2A TRABD TRAPPC2L TRIM33 TRIM66 TRMT1 TROAP TRPM7 TRPT1 TSC2 TSEN2 TSLIG3C TTC19 TTC31 TTLL3 TUBB6 TUBGCP4 TUBGCP6 U2AF1L4 UAP1L1 UBE2Q1 UBE2T UBE2V1 UBL5 UBXN1 UBXN4 UBXN6 UCKL1 UFD1 UHMK1 ULK3 UNC13D UNC50 URM1 UROD USP14 USP42 USP5 VILL VIM VPS16 VPS28 WAC WDR11 WDR46 WDR55 WDR6 WDR73 WDR90 WDTC1 XPOT YBX3 YDJC ZCCHC8 ZFAND1 ZFYVE19 ZNF226 ZNF248 ZNF266 ZNF3 ZNF438 ZNF517 ZNF655 ZNF7 ZNF789 ZWINT ZYX

Column: 13059_2023_3149_MOESM5_ESM.xlsx-DEG_R5_KO-Table_S4_The_DEGs_in_RBM5_KO_relative_to_control
Caption: Although we have confirmed that RBM**5**  Additional file 5: Table S4. The DEGs in RBM5 KO relative to control and RBM5 OE relative to control
Genes (351): ABCD2 ABHD14A-ACY1 ACACB ACSBG2 ACVR1C ADAMDEC1 ADAMTS1 ADAMTS20 ADAMTS5 ADAMTS7 ADGRF3 ADGRG3 ADM2 ADORA3 AGRP AGT AKR1C2 AKR1C3 ALDH1A3 ALDH1L2 ALOX12 ALS2 AMIGO3 AMPH AMY1C ANK2 ANKRD22 ANKRD65 ANXA1 ANXA8 ANXA8L1 APOC4 APOL6 ARHGAP23 ARID5B ASNS ASS1 ATOH8 ATP1A3 BANK1 BATF3 BCL2A1 BDNF BIN1 BIRC3 BLNK BOC C17orf100 C3 C3AR1 C3orf70 C5AR1 C8B C8orf44-SGK3 CA6 CACNA2D1 CARS1 CBS CCDC146 CCDC17 CCDC170 CCDC74A CCL1 CCR5 CCR6 CCR7 CD14 CD1D CD38 CD6 CDC42EP1 CDCP1 CDH4 CDHR4 CDR2L CDRT4 CECR2 CFAP206 CFAP263 CHAC1 CKAP4 CLEC12A CLEC5A CMYA5 CNKSR3 COL1A1 COPZ2 CORO7-PAM16 COXFA4L2 CPNE9 CR1 CRB2 CTH CXCL2 CXCL8 CYBB CYP1B1 CYP3A5 CYTIP DACT3 DDIT4 DHRS3 DLG5 EFCAB12 EIF4EBP1 EIF4EBP3 ENC1 EPB41L1 EPX ERMN ETS1 FAM111B FAM78B FBXO17 FBXO40 FCAR FCN1 FFAR4 FLRT1 FPR1 FST FYN FZD7 G0S2 GABRA4 GADD45G GAPT GATA2 GCM1 GCNT2 GCSAML GDAP1L1 GDF11 GIMAP8 GP1BB GPR183 GPR25 GPRASP1 GPT2 GRM2 GUCY2F GYPC GZMB H4C9 HIC1 HP HRC IFI6 IFITM10 IGFL2 IGSF1 IGSF9B IL1B IL2RA IL31RA INHBC INHBE INPP4B IPCEF1 ITGA11 ITGA6 ITPKA JCAD JDP2 JPH1 JUP KCNAB3 KCNJ2 KDELR3 KIF21B KRT86 LAMA3 LBH LCAT LMTK1 LOXHD1 LPAR4 LPO LRATD2 LRRK2 LTK LUM LY6K MADCAM1 MAML2 MAP3K15 MDK MEF2B MEGF10 MEGF6 MFAP4 MGAT3 MGAT4A MLXIPL MNDA MSRB3 MX1 MYBPH NAV3 NDRG4 NEXN NFKBIZ NLRP12 NMUR1 NPIPA8 NT5E NTRK1 OBSCN OCSTAMP OLAH OLFML2A OLIG1 OLIG2 OLR1 PATL2 PCDH12 PCDHGA12 PCDHGA9 PCK2 PDE4B PDGFRB PFKM PHGDH PHKA1 PIM1 PINLYP PIP5KL1 PLAAT4 PLCB4 PLCXD2 PLEKHG1 PLIN5 PLPP1 PLXND1 PNMA6A POU6F1 PPM1E PPM1M PPP1R1A PRG2 PRG3 PRLR PROZ PRSS8 PSAT1 PSPH PTGDR2 PTGER1 PTGIS PTK7 PTP4A3 PTPN13 PTPRU PTX3 RAPH1 REPS2 RGS2 RGS20 RHBDL3 RHEX RIMBP3B ROPN1L RPS6KA2 RUNDC3A RUNDC3B RYR2 S100A9 S100P SAMD14 SECTM1 SERPINB10 SERPINB2 SESN2 SIGLEC1 SIGLEC12 SIGLEC9 SLAMF7 SLC12A2 SLC12A8 SLC14A1 SLC1A7 SLC22A31 SLC25A34 SLC28A3 SLC2A5 SLC2A6 SLC35F1 SLC3A2 SLC6A13 SLC6A9 SLC7A11 SLC7A5 SLC9A3 SLPI SMIM24 SMIM3 SNAP25 SPATA31G1 SPIN2A SPOCK1 SRPK3 ST8SIA6 STC2 STRA8 SYNC TBC1D16 TBC1D3G TBX19 TCAF2 TENT5A TESPA1 TEX9 TGM2 TIMM23B TLCD3B TLCD5 TLE6 TLR5 TLR8 TM6SF1 TMEM17 TMEM45A TMTC1 TMTC2 TNFRSF10C TNFRSF9 TNR TOX TOX2 TP63 TP73 TREML2 TRIB3 TRPV3 TTC39B TUBE1 TVP23C-CDRT4 TWIST1 ULBP1 VCAN VEGFA VLDLR WARS1 WNT10A WNT7B ZBED3 ZDHHC1 ZFP92 ZIC2 ZNF573 ZNG1F

Column: 13059_2023_3149_MOESM5_ESM.xlsx-DEG_R5_OE-Table_S4_The_DEGs_in_RBM5_OE_relative_to_control
Caption: Although we have confirmed that RBM**5**  Additional file 5: Table S4. The DEGs in RBM5 KO relative to control and RBM5 OE relative to control
Genes (850): A2M ABAT ABCA6 ABCA9 ABCD2 ABI3 ACE ACP6 ACTL8 ACY3 ADAM22 ADAM28 ADAM8 ADAMDEC1 ADAMTS1 ADAMTS14 ADCY3 ADD2 ADGRD1 ADGRE1 ADGRF3 ADM2 AK5 AK9 AKR1C2 ALDH1B1 ALDH2 ALG9 ALPK2 ALS2CL AMPD3 ANGPT1 ANKRD13B ANKRD18A ANKRD23 ANKRD29 ANKRD63 ANKRD7 ANOS1 ANXA8 AP1S3 APLF AQP1 AR ARAP2 ARHGAP10 ARHGAP31 ARHGAP33 ARHGAP44 ARHGAP5 ARHGEF3 ARRDC3 ASAH2 ASB2 ASCL2 ASTN2 ATF3 ATF5 ATOH8 ATP9A B3GNT7 BANK1 BARX1 BARX2 BCAR1 BCL11B BCL2A1 BCL3 BDNF BEND3 BEND5 BHLHE40 BICDL1 BIRC3 BMF BMP8B BMPR2 BOP1 C12orf75 C1QTNF6 C2CD2 C3 C8B CA2 CACHD1 CACNA1A CALCB CAMK2N2 CAMKK1 CAMSAP2 CARMIL2 CASKIN1 CASS4 CATSPERG CAVIN1 CBLN3 CBR3 CBX2 CCDC122 CCDC13 CCDC136 CCDC146 CCDC17 CCDC171 CCDC71L CCDC92 CCL2 CCL20 CCL3 CCL3L1 CCL3L3 CCL4 CCN1 CCN2 CCN6 CCR3 CD14 CD163L1 CD209 CD28 CD38 CD40 CD79B CD83 CDA CDC25C CDC42EP1 CDC42EP2 CDH23 CDHR1 CDHR4 CDK5R1 CDKL3 CDKN3 CDON CDR2L CEACAM19 CEBPB CENPE CEP112 CERS3 CFAP206 CFAP251 CFAP97D1 CHI3L2 CHIT1 CHRM4 CHRM5 CHRNA5 CHST2 CHST4 CIITA CILP2 CIMAP1B CKAP2L CKAP4 CLCN4 CLEC17A CLEC5A CLEC7A CLGN CLSTN2 CNKSR3 CNTNAP1 COL15A1 COL4A1 CPLANE1 CPNE5 CPZ CRIM1 CRISPLD1 CROT CRYBB1 CSF1 CSGALNACT1 CSMD1 CSRNP1 CTSE CTSH CXADR CXCL10 CXCL11 CYBB CYLD CYP1A1 CYP27A1 CYP2S1 CYSRT1 DACT3 DDI2 DDIT3 DDIT4 DDN DENND5B DEPDC1 DES DHRS3 DIO2 DLEC1 DLG2 DLL4 DLX4 DNAAF19 DNAJA1 DNAJA4 DNAJB5 DND1 DOC2A DPYSL3 DRC10 DSC2 DTX4 DUSP10 DUSP16 DUSP4 DUSP6 DUSP8 DZIP3 EBF1 EBI3 EDA2R EEF1A2 EFCAB10 EFCAB11 EGFL7 EGR2 EGR3 EHD4 ELAVL4 ELL2 ELOVL3 EMID1 EMP2 ENHO ENO3 EPB41L1 EPHB2 EPHB4 EPHB6 EPS8 EPSTI1 ERBB3 ERBIN ERV3-1 ESPN ETV1 EVA1B EXOSC4 F8A2 F8A3 FABP5 FAM111B FAM124A FAM167A FAM169A FAM222A FAM241A FAM47E FAM47E-STBD1 FAM90A1 FASN FBN2 FBN3 FBXL13 FBXL16 FBXO32 FBXO39 FBXO43 FCN1 FCRLA FFAR2 FGR FLRT1 FLT1 FMNL2 FOXP2 FPR1 FSD1L FST FSTL1 FUT1 FYN FZD7 FZD8 G0S2 GAB2 GABRA4 GAL GATM GBP4 GCNT2 GDAP1L1 GDPD3 GEM GEMIN5 GGN GHRL GIMAP8 GJC2 GLCCI1 GNB1L GNG2 GOLGA6L9 GPD1 GPD1L GPLD1 GPR18 GPR3 GPR34 GPR68 GPR82 GRIN3A GRIP1 GRM2 GSTO2 GUCY2F H1-0 H1-10 H1-2 H1-4 H1-5 H2AC11 H2AC25 H2AC6 H2BC11 H2BC15 H2BC17 H2BC21 H2BC9 H3C14 H3C15 H4C16 HACD1 HAS1 HCAR2 HCAR3 HEMK2 HESX1 HIC1 HIVEP2 HIVEP3 HK1 HK3 HLA-DMB HLA-DPA1 HLA-DPB1 HLA-DQA1 HLA-DQB1 HLA-DRA HLX HMMR HMX2 HOXB9 HOXC6 HPDL HRK HRNR HS3ST4 HSD11B2 HSPA1B HSPA6 HSPA8 HSPB6 HSPB7 HSPE1 HSPH1 HTR7 HUNK ICAM1 IER3 IFI27 IFIH1 IFRD1 IGLL5 IKZF2 IKZF3 IL12A IL12RB2 IL21R IL23A IL23R IL31RA IL4I1 IL7R INHBC INHBE IRS1 ISYNA1 ITGA10 ITGA6 ITGB1BP2 ITGB5 ITIH4 ITPRIPL1 JAG2 JAK3 JCAD JUN JUP KANK1 KBTBD4 KCNG1 KCNH4 KCNK12 KCNK17 KCNQ3 KCNQ4 KDELR3 KDM4D KIFC3 KIT KLF10 KLF2 KLF3 KLF6 KLF9 KLHDC7B KLHL5 KRABD3 KRCC1 KRTAP5-9 KRTCAP3 LACC1 LAMA2 LAMA3 LAMA5 LAMP3 LBH LCAT LEKR1 LGALS2 LHX2 LHX3 LIMD2 LMO7 LOXL3 LPAR4 LPCAT1 LRIT3 LRP1 LRP3 LRP5 LRRC3 LRRK2 LTK LYZ LZTS3 MAB21L3 MAFF MAGEB2 MAML2 MAN1A1 MAST4 MB MDGA1 MEF2B MEGF10 MEGF6 MEIOC MEX3A MFSD6 MGAT3 MGAT4A MGLL MINAR1 MLH3 MLXIPL MMACHC MMP15 MMP2 MOB3B MORN3 MPP2 MRPL30 MRPS26 MS4A7 MT1H MTFMT MTSS1 MVP MX1 MYBPH N4BP3 NCS1 NDC80 NDN NEB NEUROG2 NFE2L1 NFE2L3 NFIL3 NFKB2 NFKBIA NFKBIZ NIM1K NKAIN1 NKD1 NOS3 NPFF NPW NR1I3 NR2F2 NR4A2 NRIP1 NRL NSG1 NT5DC2 NT5DC3 NTNG1 NTNG2 NTRK3 NUDT12 NUPR1 NUTM2E OAS3 OASL OBSL1 OCSTAMP OGDHL OLIG1 OLR1 OPRK1 OPTN OR2AG2 OR2B6 OSBP2 OSR2 OTP OTUB2 OXCT2 P2RX7 P2RY2 P3H4 PACSIN3 PAG1 PAK6 PALLD PANX2 PATL2 PCDHGA1 PCDHGA12 PCED1B PCGF2 PCSK5 PDE1C PDE4B PDGFA PEAR1 PELI2 PERP PEX5L PGAM4 PIEZO2 PIF1 PINLYP PIPOX PITPNM2 PJVK PKD2L1 PKD2L2 PKIG PLA2G2C PLA2G4C PLAGL1 PLEK PLEKHA6 PLEKHO1 PLGLB2 PLVAP PLXDC2 PLXNC1 PLXND1 PNMA6A PNP POC1B-GALNT4 POLR1G POMGNT2 POPDC2 POU2F2 POU6F1 PPAN-P2RY11 PPIC PPM1E PPP1R15A PPP1R16B PPP1R27 PPP1R3A PPP1R3G PRAF2 PRELID3A PROC PRR19 PRR5 PRRT1 PRRT2 PTGER1 PTGER4 PTGIR PTGIS PTGS2 PTK7 PTPN13 PTPRN2 PTX3 PYCR3 RAB3A RAD9B RAPH1 RARG RASD2 RASGEF1B RASGRF1 RASGRP4 RASIP1 RBM5 RBPMS RDM1 RELB REM2 REP15 REPS2 RGMA RGMB RGPD5 RGPD6 RGS1 RGS16 RGS20 RGS5 RHOB RHOH RHPN2 RIMBP3 RIMBP3B RND1 RNF175 RNF19B RNF207 RORA RPP14 RRAD RRP9 RSAD2 RSPO1 RTL3 RUMY3 RUNDC3B S100A8 S100A9 S1PR2 S1PR3 SAMD11 SAPCD1 SCARA5 SCFD2 SCHIP1 SCNN1D SCX SDF2L1 SDS SEMA3F SERPINA1 SERPINB2 SESN2 SFR1 SGCB SGIP1 SGK1 SGPP2 SGSH SH2D4A SHF SHISA3 SHLD3 SIM2 SIPA1L2 SKA1 SKIL SKP2 SLAMF7 SLC12A3 SLC15A2 SLC16A6 SLC16A9 SLC18A1 SLC1A7 SLC20A1 SLC22A16 SLC22A31 SLC24A4 SLC25A34 SLC25A41 SLC25A45 SLC26A11 SLC2A14 SLC2A4 SLC2A6 SLC38A12 SLC4A11 SLC6A13 SLC7A11 SLFN12L SLITRK6 SMAD1 SMAD7 SMC1B SNRPG SNTB2 SPACDR SPATA9 SPATC1 SPIB SPR SPRY1 SPRY2 SRCIN1 STARD10 STC2 STEAP3 STEAP4 STK33 STK39 STON2 SUSD2 SYNC SYNE1 SYT2 TAGAP TBC1D3G TCF15 TCF4 TCN2 TEF TEX9 TFAP2A TGFB2 TGFBR3 TGM2 THBD THBS1 TIPE1 TLCD1 TLCD5 TLR7 TLR8 TLR9 TMED7-TICAM2 TMEM150B TMEM176A TMEM200A TMEM52 TMEM52B TMEM71 TMEM74B TMEM88 TMSB4Y TMTC1 TNC TNFAIP2 TNFAIP3 TNFAIP6 TNFRSF11B TNFRSF6B TNFRSF8 TNFRSF9 TNFSF15 TNNI3 TNNT1 TNS1 TOX TOX2 TP63 TPBG TPSAB1 TRIB3 TRIM14 TRIM2 TRIM36 TRIM54 TRIM71 TRIM9 TRPM8 TSC22D1 TSC22D3 TSLIG3A TSNAXIP1 TSPAN5 TTC32 TTC39B TUBB3 TUBB4A TUFT1 TWIST1 TXK TXLNB TXNIP UBALD2 ULBP1 UNC13A UNC79 UNC80 UPP1 UQCR11 USP44 USP6 VCAN VEGFA VIPR1 VPS37D VWCE VWF WDR31 WFS1 WNK2 WNK4 WNT10A WNT4 WNT7B WWC2 WWC3 XAF1 XIRP1 XK XPNPEP2 ZBTB46 ZBTB8A ZC2HC1A ZC3H12A ZC3H12C ZC3H6 ZCCHC18 ZDHHC23 ZFHX3 ZFP14 ZFP36L1 ZMAT1 ZMIZ2 ZMYND19 ZNF165 ZNF311 ZNF391 ZNF396 ZNF514 ZNF518B ZNF556 ZNF569 ZNF608 ZNF613 ZNF668 ZNF772

Column: 13059_2023_3149_MOESM3_ESM.xlsx-Table_S2_The_DEGs-Table_S2_The_differentially_expressed_genes_DEGs_in_RBM5_high_group_vs_RBM5_low_groups_from_public_RNA-seq_dataset_for_44_AML_patients; 13059_2023_3149_MOESM3_ESM.xlsx-Table_S2_The_DEGs-Unnamed_7
Caption: further explored the RBM5 expression in a separate patient cohort from St. Jude Cloud [**3**]  Additional file 3: Table S2. The differentially expressed genes (DEGs) in RBM5 high group vs. RBM5 low groups from public RNA-seq dataset for 44 AML patients
Genes (513): ABCA2 ABCC1 ABHD12B ABHD4 ADAM11 ADAMTS2 ADGRB3 ADGRF5 ADGRG5 ADGRG6 ADHFE1 ADIRF ADISSP ADPRM ADRB1 AFDN AFF2 AGMO AGRN AGTRAP AHNAK2 AKR1C3 ALDH2 ALG10 ALPK3 ALPL AMN AMPD1 ANKRD10 ANKRD22 ANKRD28 ANKRD33B ANKRD61 ANKRD63 AP2S1 APBB1 APLNR ARAP3 ARHGAP24 ARHGAP6 ARMC2 ARMCX2 ARPP21 ARRDC3 ASPDH ATP1A3 ATP1B1 ATP2A3 ATP2B1 ATP6V1C2 AVPR1B B9D1 BACE2 BAG3 BAIAP2L2 BCAN BDH1 BEND5 BEX5 BGLAP BLVRA BMAL2 BMP2 BMP4 BMP8A C10orf95 C17orf113 C1QB C1QC C1QTNF3 C4A C4B CA2 CACNA2D3 CAMK2D CAVIN3 CBFA2T3 CBR1 CCDC102B CCDC149 CCDC187 CCDC188 CCDC39 CCL1 CCL14 CCL5 CCNA1 CD163L1 CD1D CD276 CD3E CD44 CD8A CD8B CD93 CDC42EP4 CDH24 CDH5 CDHR5 CDK20 CDKN3 CEBPD CELSR2 CEMIP CENPE CEP15 CEP70 CFAP44 CHL1 CHPF CHRFAM7A CIBAR1 CITED4 CKMT2 CLEC4D CLEC4G CLHC1 CLMN CMTM5 CNIH4 COL1A1 COL1A2 COL24A1 COL2A1 COL3A1 COL4A1 COL6A1 COL6A2 COL6A3 COL8A2 COLGALT2 CPE CPLX2 CPXM1 CRMP1 CSGALNACT1 CTSG CTSH CXCL12 CXXC5 CYP1B1 CYP46A1 CYSLTR2 DBH DDAH1 DDI2 DDX17 DEGS2 DENND11 DES DGAT2 DLGAP3 DLK1 DNAH10 DNAJA4 DOCK3 DRICH1 DSE DYTN DZIP1 E2F7 EBF3 EEF1A1 EFCAB7 EFHB ELAVL4 ELOVL3 EOMES EVC EVC2 EXD3 FABP4 FABP5 FAM107B FAM117A FAM153A FAM167A FAM171A2 FBLN2 FBLN5 FCGRT FERMT1 FEZ1 FKBP10 FOXP2 FRZB FZD1 GALM GALNT18 GAPDHS GAS2 GAS7 GATA2 GCNT1 GDPD5 GGT1 GGTA1 GLDN GLIPR1 GLIPR1L1 GNA15 GNAZ GNG11 GNG12 GNPDA1 GNPTAB GOLGA6A GOLGA8B GOLGA8H GPR12 GPR146 GPR174 GPSM1 GRAMD1B GRAMD1C GRB10 GRIFIN GRIN1 GRIN2D GSTM3 GUCY1A1 GZMA GZMK HCN3 HDX HES1 HEXIM2 HHLA2 HLF HNRNPH1 HOOK1 HORMAD1 HOXB4 HOXB6 HSPB1 HSPB6 ICAM5 ID2 IER5L IGF2 IGFBP3 IGFBP4 IGFBP5 IGLL1 IGSF1 IL12A IL12RB2 IL1B IL1RN IL3RA ILDR2 IRS2 ITGB3 ITPR2 JAKMIP3 JMJD7 JRKL JUN KBTBD11 KBTBD12 KCNA3 KCNH8 KCNMB4 KDR KIAA1549 KIAA1958 KIF21A KLF11 KLF4 KLHL13 KRABD2 KRT23 LAIR1 LCN10 LENG8 LGALSL LMCD1 LMO4 LONRF3 LOXHD1 LPIN3 LPL LRP3 LRP4 LRRC32 LUM MACIR MACROH2A2 MAFK MALL MANEAL MAP1A MAP3K21 MAP7 MARCKS MARVELD1 MCTP2 MEGF10 MGP MIMS2 MLF1 MNMIP1 MOCS1 MPP2 MPZ MPZL1 MRAS MS4A3 MS4A6A MSI2 MT-ATP8 MT-ND3 MT1F MT2A MTARC1 MTX3 MYCN MYL9 MYLK4 MYO1E MYO6 MYO7A MYOM2 NALF2 NANOS3 NBPF26 NDUFB9 NFIB NFIX NICN1 NIPAL2 NIPSNAP3B NKD2 NKG7 NKTR NKX2-3 NNMT NPIPB12 NPIPB6 NPL NR2F2 NRGN NSUN7 NUDT10 NUTM1 NUTM2A OGT OPTN OR13D1 OR2L13 OR5H1 OSBPL7 OSMR OTULINL OVGP1 P2RY14 P2RY4 PABPC3 PANX2 PARD3B PBX3 PCOLCE2 PDE6B PDE8A PENK PER3 PF4 PGAM2 PGBD1 PHGR1 PLA2G2C PLA2G2F PLAAT3 PLAGL1 PLCG1 PLCH1 PLEKHG1 PMEPA1 PNMA6A PNMA8A PNP PODXL2 POLE4 POLR3G PON2 PPARG PPBP PPFIBP1 PPP1R3E PPP2R3B PPT2 PRAG1 PRAME PRDX2 PRDX4 PRELID3A PRKAR2B PROB1 PROS1 PRR33 PRSS51 PRXL2A PSAT1 PSD2 PTCH2 PTPN14 PTPRB PTPRN2 PTPRU QPCT RAB11FIP5 RAB32 RAB37 RAB3IL1 RAB40A RAD17 RAG2 RAMP1 RAMP2 RAP1GAP2 RBM5 RBP2 RBP5 RCN3 RETREG1 RFLNA RFX3 RGCC RGS1 RGS10 RHEX RHOB RHOU RIBC2 RING1 RNF144A RNF150 RNF32 ROGDI ROR2 RORB RPH3AL RPL39L RPP25 RSAD2 RUBCNL S100A16 S100A8 S100A9 SALL4 SASH1 SAXO2 SCHIP1 SCRN2 SCX SDC1 SDC2 SDC3 SEC11C SEC31B SELENOM SEMA4F SEMA4G SH3PXD2B SHD SIGLEC6 SKAP1 SLAMF7 SLC12A2 SLC12A7 SLC16A8 SLC22A3 SLC23A1 SLC25A29 SLC26A1 SLC27A2 SLC2A10 SLC35G2 SLC41A1 SLC45A3 SLC9A3 SLC9A7 SMAD5 SMIM38 SMTN SMTNL1 SNRPN SNURF SOX10 SPA17 SPAG8 SPARCL1 SPATA24 SPATC1L SPIN2B SPNS2 SPR SRRM2 SSBP2 SSR4 ST14 STAC STAT5B STX1A STXBP5L TAS2R3 TAS2R4 TAS2R5 TBC1D12 TC2N TCF19 TEAD1 TEAD3

Column: 13059_2023_3149_MOESM7_ESM.xlsx-RNAseq_HOXA9_rescue-Table_S6_The_DEGs_in_in_RBM5_KO_cells_with_HOXA9_overexpression_relative_to_RBM5_KO_control
Caption: component of the spliceosome A complex and regulated the alternative splicing of many mRNAs [2**7**]  Additional file 7: Table S6. The DEGs in in RBM5 KO cells with HOXA9 overexpression relative to RBM5 KO control
Genes (878): ABAT ABCA1 ABCD2 ABTB2 ABTB3 ACCS ACOT4 ACP4 ACP6 ACSM3 ACSM4 ACTA2 ADA ADA2 ADAM32 ADAMTS1 ADAMTS2 ADAMTS7 ADAMTS8 ADAP2 ADCY6 ADGRD1 ADGRG3 ADGRL3 ADM2 AFDN AGAP1 AGRP AGT AJUBA AKR1C2 AKR1C3 ALDH1A3 ALDH1L2 ALDH2 ALDOC ALOX12 ALOX5 ALS2 ANGPT1 ANGPTL6 ANKRD18A ANKRD18B ANKRD22 ANKRD36C ANO9 ANOS1 ANPEP ANXA8 ANXA8L1 AOC1 AOC2 APLF APOE APOL1 APP ARAP3 ARG1 ARHGAP12 ARHGAP23 ARID5B ARL17B ARMCX4 ARMCX6 ARR3 ARRDC3 ARRDC4 ASCL2 ASRGL1 ASS1 ASTN2 ATF3 ATL1 ATP8A1 ATP8A2 ATP8B2 AXL B3GNT7 B4GALT5 BAHCC1 BAMBI BARX1 BASP1 BATF2 BCAR1 BDNF BEGAIN BFSP1 BOLA2B C12orf75 C1orf198 C2CD2 C3 C3orf49 C5AR1 CA14 CA6 CACNA2D3 CADM1 CALHM2 CAMK1D CAMKK1 CAMSAP2 CARMIL3 CAT CATSPER2 CBS CCDC170 CCDC186 CCDC80 CCDC92 CCER2 CCL2 CCL23 CCL24 CCL3 CCL3L1 CCL4 CCL4L2 CCN2 CCR2 CCR5 CCRL2 CD109 CD14 CD180 CD1A CD1D CD209 CD276 CD300LB CD300LF CD38 CD40 CD48 CD6 CD80 CD9 CD93 CDA CDC42EP1 CDCA7 CDH24 CDH26 CDH4 CDHR5 CDK14 CDK18 CDKL5 CDKN1A CDKN1C CDYL2 CEBPB CECR2 CELSR1 CFAP251 CFAP263 CFAP99 CHAC1 CHFR CHI3L1 CHI3L2 CHRNA6 CHRNA7 CHST2 CIB3 CILP2 CIMAP1C CISH CKAP4 CKMT2 CLCN1 CLDN9 CLEC12A CLEC4C CLEC5A CLEC7A CLU CMBL CNKSR3 COL11A2 COL1A1 COL24A1 COL27A1 COL7A1 COL8A2 COMMD3 COPZ2 CORO6 CPD CPVL CR1 CRIM1 CRLF2 CROT CSAD CSRNP1 CSRP3 CST3 CTSL CXCL10 CXCL8 CXCR1 CXCR2 CYB5A CYBB CYBRD1 CYFIP2 CYP27A1 CYP2C8 CYP2S1 CYRIA DDAH2 DDIT4 DENND2B DENND2C DHRS11 DHRS3 DHX58 DISP1 DKKL1 DLEU7 DLG5 DLL1 DMRT3 DNAH7 DNAI3 DNAI4 DNAJC5B DNM1 DOK4 DPYSL3 DUSP1 DUSP19 DYNLT2 EBF3 EBI3 EBLN2 EDA2R EDDM13 EEA1 EFHC1 EGR1 EGR2 EGR3 EGR4 EHD2 EIF1B EMP1 ENC1 ENDOD1 ENHO ENOSF1 EPAS1 EPB41L1 EPB41L2 EPB41L4B EPHA1 EPHB4 EPHB6 EPSTI1 EPX ERFE ERMN ERV3-1 ERVMER34-1 ERVW-1 ESCO1 ESPN EVI2B EXO5 EYS F3 FAM13A FAM186B FAM194C FAM221A FAR2 FBP1 FBXL16 FBXO17 FCER2 FCGR2B FCGR2C FERMT3 FGF17 FGFR1 FGFR3 FGL2 FGR FLACC1 FLG FLNB FMNL2 FN1 FOS FOSB FOXA1 FOXP2 FRMD3 FRMD4B FST FUCA1 FUZ FYB1 FYN FZD7 FZD9 GABRA4 GADD45B GALM GAPT GARIN1A GAS1 GATA2 GBP3 GBP4 GCH1 GCNT2 GCNT7 GCSAML GDF11 GDF15 GDPGP1 GGT1 GGT5 GIMAP1 GIMAP8 GJC2 GLYCTK GMPR GNA14 GNB3 GNG2 GNLY GNMT GOLGA4 GPNMB GPR20 GPR3 GPR34 GPR65 GPR82 GPRC5C GPT2 GPX7 GRIN2C GRIP1 GSDME GXYLT2 H1-10 H1-2 H1-4 H2AC25 H2BC21 H2BC5 H3C6 HAPLN3 HBEGF HCAR2 HEG1 HERC5 HHLA2 HIC1 HLA-B HLA-C HMX2 HMX3 HOXA2 HOXA3 HOXA5 HOXA6 HOXA7 HPD HRH4 HS3ST3B1 HSD17B8 HSPB7 IER3 IFI44 IFI6 IFIT1 IFIT2 IFIT3 IFITM1 IFITM3 IFNLR1 IFT57 IGFBP2 IGLL1 IGLL5 IGSF1 IKZF2 IKZF3 IL10RA IL12RB1 IL12RB2 IL17RE IL19 IL1B IL2RA IL31RA IL32 IL4I1 INHBE INPP5J IQSEC3 IRF1 IRF7 IRS1 IRX5 ISG20 ITGA6 ITPR2 ITPR3 JAK3 JAM3 JAZF1 JCAD JPH1 JPH2 JUN JUP KCNAB1 KCNAB3 KCNH7 KCNIP2 KCNK12 KCNRG KIAA0513 KIF3A KIFC3 KIRREL3 KLF2 KLF6 KLHDC7B KLHL29 KLHL30 KLHL4 KRABD3 KRT18 KRT8 L1CAM LAMB1 LARGE1 LBH LCAT LCN9 LGALS2 LGALS3BP LILRA1 LILRA5 LILRB1 LILRB2 LIPE LIPG LIPM LMTK3 LOC102724594 LOXHD1 LOXL4 LPAR5 LPO LRG1 LRRC25 LRRC4B LRRC7 LTA LTB LTBP2 LTC4S LYG1 LYPD3 LYZ LZTS1 MAB21L3 MACC1 MAML2 MAP2K6 MAP4K1 MARCO MAST1 MBNL2 MCAM MCF2L MCUB MDM2 ME1 MEIOC MERTK MFSD6 MGAM2 MGMT MGST1 MLXIPL MMP2 MMP25 MMP9 MOG MPP7 MPV17L MRAS MRPS6 MSC MSLN MT1H MT1M MTSS2 MX1 MXRA7 MYBPC3 MYBPH MYH10 MYL11 MYL9 MYO15B MYO7A MYO7B MYOZ1 N4BP3 NAB2 NAIP NAP1L5 NCAM1 NCAM2 NCF1 NCOR2 NCR3 NDRG2 NDRG4 NDUFV2 NEDD4L NFE2L3 NFKBIA NKD1 NME9 NMNAT3 NOG NOS3 NOTUM NPAS1 NPBWR1 NPM2 NPR2 NPW NR4A1 NR4A2 NR4A3 NRP1 NRTN NRXN3 NT5C3B NT5DC2 NTN1 NTNG2 NTRK1 NUDT12 NUDT4B NUTM2E OAS1 OAS2 OAS3 OCSTAMP OLFML2A OPN1SW OPRK1 OR1F1 OR2B11 OR52K1 OSBP2 P2RX5 P3H4 PACSIN3 PAK3 PAK5 PAQR6 PATL2 PCDHGA11 PCDHGB2 PCED1B PCOLCE2 PDE6G PDGFA PDGFC PDPK1 PDZD2 PDZK1 PEAK3 PEX11G PFKFB2 PGAP1 PGBD5 PGF PHETA1 PHGDH PHKA1 PIF1 PIK3R6 PIM1 PIPOX PKD1 PKDCC PKIB PLAC8 PLEKHA5 PLIN2 PLLP PLPP1 PLXNA2 PMAIP1 PNMA5 PNPLA3 POGLUT2 POLN POLR2J3 PP2D1 PPIC PPM1E PPP1R15A PPP1R3A PPP1R3B PPP1R3G PRAM1 PRCD PRELID3A PRG3 PRKACB PRRT4 PRSS12 PSAT1 PSEN2 PTAFR PTGDR2 PTGS2 PTPRF PTTG1 PTX3 RAB37 RAB6B RAB7B RANBP17 RAP1GAP RASGEF1B RASGRP3 RASL11B REC8 RELB REM2 REPS2 RGS1 RGS16 RGS18 RGS2 RGS5 RHBDL3 RHEX RHOB RHOBTB3 RNF144B ROR2 ROS1 RPGRIP1 RPS6KA2 RRM2 RSPH4A RTL3 RTN4R S100B S100P S1PR5 SAMHD1 SAPCD1 SBF2 SBSPON SCART1 SCIMP SCUBE1 SDC1 SDC3 SEL1L2 SEL1L3 SEMA4B SEMA6B SEMA6C SERF1B SERPINB1 SERPINB6 SERPINE1 SESN3 SEZ6L SGCB SGK1 SGPP1 SGPP2 SH2D4A SH3D19 SHH SHISA2 SHROOM1 SIGLEC1 SIGLEC11 SIGLEC12 SIGLEC14 SIGLEC6 SIRPB2 SLAMF1 SLC12A4 SLC12A7 SLC22A5 SLC23A1 SLC25A45 SLC26A11 SLC2A14 SLC2A5 SLC44A1 SLC44A2 SLC49A3 SLC4A3 SLC5A3 SLC6A13 SLC6A8 SLC6A9 SLC7A7 SLFN12 SLITRK4 SLITRK5 SMAD1 SMIM11 SMIM5 SNAP25 SNX9 SOCS1 SOCS3 SPATA9 SPATC1L SPIB SPINK2 SPINT2 SPOCK1 SPOCK2 SPRY2 SRGN SRRM5 SSBP2 ST18 ST8SIA5 ST8SIA6 STAC STC2 STON1 STOX2 STX1B SUCNR1 SULF2 SV2B SYNGR3 SYNPO2L SYT17 TAC4 TANC2 TBC1D2 TBC1D32 TBC1D3G TBXA2R TENT5A TENT5B TENT5C TFAP2A TFEC TGFA TGFB2 TGM2 TGM5 THAP2 THBD THSD7A TINCR TIPE3 TLE1 TLR5 TLR7 TMC4 TMEM156 TMEM158 TMEM169 TMEM176B TMEM200A TMEM221 TMEM273 TMEM38A TMEM45A TMEM63C TMPRSS5 TMPRSS9 TMT1A TMTC2 TNF TNFAIP3 TNFRSF13C TNFRSF14 TNFRSF9 TNFSF4 TOX TP53I11 TP53I3 TPBG TRAF1 TREM1 TREML2 TRIM22 TRIM45 TRIP11 TROAP TRPM8 TSC22D3 TSGA10 TSHZ3 TSPO2 TTC12 TTC7B TWIST1 UBE2C UBXN10 UCP3 ULBP1 UPB1 USP18 USP44 USP51 UST VAMP1 VAT1L VCAN VEGFA VIT VSIG2 VSTM2L VWA1 WFIKKN1 WNT10B WNT7B ZBTB16 ZEB1 ZFHX2 ZFHX3 ZFP14 ZFP36L1 ZIC2 ZNF117 ZNF154 ZNF219 ZNF264 ZNF300 ZNF345 ZNF391 ZNF397 ZNF420 ZNF468 ZNF506 ZNF514 ZNF519 ZNF532 ZNF547 ZNF556 ZNF562 ZNF566 ZNF573 ZNF585A ZNF605 ZNF611 ZNF630 ZNF683 ZNF69 ZNF717 ZNF738 ZNF780A ZNF8 ZNF816

Column: 13059_2023_3149_MOESM2_ESM.xlsx-Table_S1_Positive_regulators_o-Unnamed_1
Caption: Previously, we had successfully established two KMT**2**  Additional file 2: Table S1. Positive regulators of HOXA9 from genome-wide CRISPR/Cas9 screen in OCIAML2 and SEM cells
Genes (631): ABCB11 ABCD1 ABHD2 ACAD11 ACOT11 ACOT12 ACVR1 ACY3 ACYP1 ADGRG2 ADNP ADSS2 AFF2 AFMID AGAP4 AGAP6 AGRP AHCYL1 AKR1D1 AKR7A3 ALDH3A1 ALDOA ALG11 ALKBH7 AMACR AMELY AMPD3 ANKRD49 AP1S3 AP2M1 APOA5 APOF APOL4 ARFGEF1 ARHGAP32 ARHGAP42 ARID4A ARL2BP ARSA ASAH1 ATG9A ATP11B ATP1A2 ATP2A2 ATP5MF ATP6V0B ATP6V0D1 ATP6V1E1 ATP6V1G1 ATXN2L BBLN BBS7 BCAS2 BCL2A1 BCL2L10 BCOR BICDL2 BOLA2 BRD9 BUB3 C16orf82 C18orf21 C18orf54 C2orf66 C4orf17 C6orf163 CA13 CAAP1 CALML6 CARM1 CASP4 CASTOR2 CATSPER1 CCDC198 CCDC30 CCL7 CCNB3 CCNP CCP110 CCT6A CD101 CD36 CD79A CD81 CD84 CDC37L1 CDC45 CDH26 CDK2AP2 CDKL1 CDKN2B CEP295 CEP295NL CERK CERS2 CFAP20 CFAP36 CHD4 CHMP6 CHTOP CIAO3 CIB2 CISD3 CLASRP CLDN15 CLDN20 CLEC2B CLEC2L CLK1 CNRIP1 COG3 COL11A1 COL18A1 COMMD3-BMI1 COP1 COQ2 CORT COX8A COXFA4L2 CRB1 CRTAC1 CRTC1 CTDSP2 CTDSPL2 CTNND1 CTRB1 CTXN1 CUEDC2 CYP2B6 CYP2C9 CYP46A1 CYP4X1 DALRD3 DAZL DCAF6 DCUN1D1 DDX39A DDX39B DDX49 DENR DEPDC1B DEPTOR DES DHPS DHX15 DHX36 DIPK2A DMGDH DNAH17 DNAJC11 DNAJC13 DNM2 DPH6 DPM1 DRAM2 DRD2 DYNC1H1 DYNLT1 DYRK1A EEF2 EFR3A EHD3 EIF1AX EIF2A EIF5A EIPR1 ELAVL1 ELOVL5 ENTPD7 EPHA5 EPN2 EQTN ERICH1 ERLEC1 ERMN ESCO1 ESYT2 ETNK1 EVI2B EXOSC4 EXOSC9 FAHD2B FAM149B1 FAM170B FAM181B FAM90A1 FAM91A1 FAR2 FARSB FASTK FAU FBXL14 FBXO45 FHL5 FLT3LG FLT4 FNBP1 FNBP4 FNIP2 FOXC1 FOXQ1 FRAT1 FSTL3 FTSJ3 FUBP1 GADD45B GAGE10 GALNS GCLM GFRAL GIGYF1 GK5 GLG1 GLUD1 GNAL GOLGA6L1 GOLGA8H GOLM1 GPBP1 GPR31 GRAPL GRB2 GRID2 GRID2IP GRIN3A GRIP2 GSPT1 GSS GTF2A1L GTF2A2 GTPBP3 GTPBP4 GTSF1 H2AB1 HADHB HAPLN4 HBE1 HCK HDAC11 HECA HLA-DOA HLA-DPB1 HOXA10 HOXA5 HOXA7 HOXD9 HSPA8 HSPB2 HSPE1 ID1 IDH2 IER5 IFITM5 IFNA8 IGDCC3 IL11 ILF2 ING5 INO80 IPO13 IPO4 ITGBL1 IVL JADE2 JMJD6 KAT2B KDM3B KIAA1217 KIAA1614 KIAA1958 KIF24 KIFAP3 KIZ KLHL21 KLRC4-KLRK1 KNG1 KPNA2 KRABD2 KRT33A KRTAP2-3 KRTAP5-1 LAPTM4B LARGE2 LCE1A LDB1 LDHAL6A LELP1 LMF1 LMNTD2 LMOD2 LNX1 LPXN LRIT3 LRRC47 LRRN1 LRRTM4 LRTOMT LYPLA2 M1AP MACO1 MAN2A1 MAP1S MAP6D1 MAPDA MAPK8IP3 MARK4 MCM2 MCTS1 MDFIC MED19 MED22 MED23 MED30 METTL2A MIEF2 MIER3 MISP MKS1 MLLT1 MLLT10 MPG MRGPRX1 MRPL11 MRPL14 MSL1 MSMB MTF1 MTMR14 MTMR7 MXI1 MYC MYL6 MYO18A MYO1A MYOC MZT1 NAA40 NAP1L1 NCBP2 NDST3 NDUFB3 NFATC3 NHEJ1 NHLH1 NOL9 NOMO2 NOTCH2 NPIPA8 NPY5R NSG1 NT5DC2 NTAN1 NTM NUDT11 NUMBL OGA OGDHL OR10A5 OR1L8 OR2K2 OR2L8 OR2T5 OR4A47 OR4C46 OR52H1 OR52N2 OR5K1 OR6P1 OR8U3 ORC6 ORMDL1 OSBP2 OSER1 OSGEP P2RY6 P4HA3 PABPC1 PABPC3 PACC1 PACRGL PAN3 PAPOLA PARP1 PATE1 PCDHA12 PCDHB11 PCDHGA4 PCDHGA7 PCDHGB3 PCGF1 PCMT1 PCMTD1 PCMTD2 PCNA PCNP PDE7B PEF1 PELP1 PEX2 PFDN1 PGK1 PGP PIH1D2 PIK3R6 PIM3 PIP5K1A PISD PJA2 PKD2L1 PLEKHB1 PLGLB1 PLSCR5 POLE POLR2A POMT1 POTEB POU6F2 PPCS PPIAL4G PPM1A PRAG1 PRAMEF19 PRAMEF5 PRDM9 PRR20B PRR4 PRSS53 PRSS55 PSIP1 PSMC2 PTAFR PTH2 PTPN14 PUM2 PXT1 RAB12 RAB13 RAB4A RACGAP1 RANBP3L RASGEF1C RASSF1 RB1CC1 RBM12B RBM15B RBM5 RCC1 RCCD1 REM2 RGS12 RGS17 RGS22 RHOA RICTOR RIMKLA RNF157 RNF213 RNF41 RPA1 RPAP3 RPL12 RPL14 RPL19 RPL3 RPL36AL RPL4 RPL6 RPL9 RPRD1B RPS18 RPS6KA3 RPS6KB1 RPS6KB2 RRP36 RTN4RL1 SAMD14 SAPCD1 SCG3 SEC23B SEC31B SEC61A2 SEC61G SEH1L SELENOP SEMA7A SERBP1 SET SETDB1 SF3B3 SFMBT1 SFMBT2 SFSWAP SFXN4 SGCD SGSM3 SLC10A5 SLC13A1 SLC23A2 SLC24A5 SLC25A36 SLC30A4 SLC35D2 SLC6A6 SLC7A5 SLC9A3 SLTM SMAD2 SNF8 SNRPD3 SNX6 SPACA3 SPATA25 SPATA6 SPC24 SPG21 SPN SPNS1 SPRR2F SPRR4 SRGAP2B SRRM1 SRSF5 SSPN ST6GAL2 STAG2 STK39 STON2 STRIP1 SUFU SUGCT SUN1 SUPT3H SYNPO2 TADA1 TADA2B TADA3 TAF13 TAF6L TAF9 TAFA4 TAS2R30 TBC1D10A TBC1D3C TBC1D3H TBCK TCN2 TDRD1 TEC TEKT5 TEX26 TEX264 TFAP4 TGS1 THAP12 THOC6 TIMM9 TIMP1 TMC5 TMED1 TMEM106B TMEM174 TMEM179B TMEM200A TMEM223 TMEM33 TMEM40 TMEM53 TMEM82 TMEM9B TMPRSS4 TMSB4X TNNT1 TRABD2A TRPV4 TRUB1 TSPYL1 TTC27 TTLL4 TTPAL TUBB4A TUBGCP5 UBE2A UCHL5 UFL1 UGGT2 UGT1A9 USE1 USF1 USF2 USHBP1 USP17L12 USP22 USP5 USP9Y UTP14A UTRN VAMP2 VEGFB VPS25 VPS29 VPS37C VPS39 VPS45 VWC2L WAC WBP4 WDR76 WEE1 XPC XPNPEP1 YARS1 ZBTB7A ZC3H11A ZCCHC14 ZFP64 ZFX ZMAT2 ZMYM4 ZNF169 ZNF385A ZNF503 ZNF528 ZNF557 ZNF582 ZNF638 ZNF674 ZNF678 ZNF696 ZNF718 ZNF800 ZP4
